Paper: PMC7056911
Source: Rummagene, which extracts columns of genes from supplementary tables. Genes are given as human symbols even where the study used another organism, and not in the table's order.

Column: fonc-10-00209.nxml--Gene
Caption: samples and the top two mutated genes found were PIK3CA (33%) and ARID1A (50%) (**Table 2**)  Somatic mutations in CCOC and CCOC cell linesGeneARID1APIK3CATERTTP53KRAS
Genes (6): ARID1A, BRAF, KRAS, TP53, FOXL2, PIK3CA

Column: fonc-10-00209.nxml--Unnamed_0
Caption: samples and the top two mutated genes found were PIK3CA (33%) and ARID1A (50%) (**Table 2**)  Somatic mutations in CCOC and CCOC cell linesGeneARID1APIK3CATERTTP53KRAS
Genes (5): TP53, KRAS, PIK3CA, TERT, ARID1A
